Paper: PMC12306452
Gene lists read by software from the paper's tables and supplementary files (Rummagene). Names were converted to human gene symbols, whatever the organism studied; row order is not kept.

Column: TID-23-109-s1.pdf-1-CYP2D6
Genes (22): DBH CYP3A4 OPRM1 DRD2 FMO3 CHRNB4 UGT1A6 HTR3A SLC6A3 GSTP1 UGT2B15 UGT2B7 COMT UGT1A4 CHRNA3 NQO1 SULT1A1 MPO CYP2E1 GSTM2 NCALD EPHX1
